Paper: PMC11333712
Gene lists read by software from the paper's tables and supplementary files (Rummagene). Names were converted to human gene symbols, whatever the organism studied; row order is not kept.

Column: 41598_2024_69301_MOESM1_ESM.pdf-2-Gene
Genes (42): BHLHA15 PAK1IP1 SLC45A3 CHRNA2 SYT7 TMEM79 SPDEF PPM1E GABRG3 CD38 RCAN3 PPM1H RAB6D ANPEP ORM2 CCK KCNH6 TMEM121B IL31RA AFF3 GNMT SLC9A2 SORD POTEF NTNG2 NCAPD3 TMPRSS2 FKBP5 PDE11A SLC2A5 CACNG4 GREB1 EFCAB12 COL26A1 CARTPT SCD RECQL4 ORM1 SPON2 RAB3B GCNT2 NIPAL3

Column: 41598_2024_69301_MOESM1_ESM.pdf-3-MME
Genes (7): PMEPA1 C6orf52 SH3GL2 ZNF761 SEPTIN3 SLC22A3 ADM2

Column: 41598_2024_69301_MOESM1_ESM.pdf-11-Gene
Genes (17): PLS1 GPR15LG CYP2S1 FUT3 CCNA2 NOX1 PI3 ASPNAT NGEF CA1 A1CF VIL1 CXCL3 GCNT3 HLA-DQA2 NOS2 TMEM171

Column: 41598_2024_69301_MOESM1_ESM.pdf-13-c
Genes (8): ENOX1 CR2 MS4A1 PENK COL21A1 HSPA5 SERTM2 CXCL13

Column: 41598_2024_69301_MOESM2_ESM.txt--Gene
Genes (885): HDAC2 ARHGEF37 SPECC1 GATD3 TMEM33 ACTL10 GPR78 TRPC4AP ACTR3 CYB561 UCHL5 SCD SURF4 TMED10 SPECC1L VEGFA ANKUB1 DDAH1 RAB3B H2AC11 RBM4B POLD3 TMEM45A AGTRAP SLC2A5 MAPK6 ARPC5 KIAA1210 CES3 ACADL HOXD12 TOM1L2 SREBF1 APOBEC3G CRISPLD2 NCBP2L CCDC169-SOHLH2 LGALS9B ZNF432 URB1 HARS2 GNA12 CELF4 TMEM167A PITPNA TSNAXIP1 ADH5 SLC2A12 MREG SLC15A1 TWF1 SERPINB4 ELOVL5 BDH2 MRPS5 RAB43 TCAF1 FBXL18 SLC22A23 RAB3IP MARCHF2 ESR1 PGBD5 CARTPT FADS2 OSTC CBFA2T2 BNIP3L SEC14L1 ADH1B NUDT11 GRSF1 SPATA13 GPAT3 RFPL2 CENPV PDIA5 HCN4 LMAN1L VDAC3 MDC1 C6orf52 UPP1 C12orf75 ZBTB10 ZNF765 SPCS3 SPDEF CLTC ICMT GUCY2D PNMA6E ANGPTL6 RCL1 ZNF827 CANX ITPK1 USP32 IGFBP3 ZNF652 PDSS1 ELOVL7 HGD CLGN SLC5A8 PAK1IP1 H2BC21 C1orf116 FZD9 PDHA1 ARSD DUSP10 CAPZA2 TMPRSS7 HSP90B1 PASK IRS2 BTG3 PRR3 RHCG ACBD5 TBXAS1 NAA11 RBBP8 ANTXR2 RIOK1 FBXW10B NR2C1 LARP1B NASP RNF183 ARCN1 SLC26A7 MASP2 ZDHHC14 EXOSC8 RBM47 UBE2J1 TMEM178B CD40 IFNAR1 CRYBG2 PEPD GYG1 MTFP1 AK4 TMEM150C PLAUR NAAA GTF3C1 DSE ZFYVE1 MCCC2 GLUD1 SLC29A4 HAUS5 SHISA6 PXMP4 GUCD1 JAG1 PDLIM5 ACSS1 PALS1 UGGT1 IDI1 BTBD1 PPP1CB RNF41 PPIL3 GP2 CCL5 SPMIP8 HSPA13 MCFD2 ARL8B AQP9 STAU1 IQCN WIPI1 ITPRIPL1 MOB4 ANO7 MX1 FAM177A1 CASP4 PDE9A TPD52 AGBL2 DRC11 PLK2 FCF1 SEPTIN3 RFFL METTL9 BBOF1 STING1 AP4B1 TXNDC11 FZD8 INSIG1 RASD1 PAN2 PPP2R2D NOX1 SIDT2 KRTDAP NTNG2 MIA3 TMED2 RAB6D KBTBD11 MME UNC13B TMEM79 PARP2 SLC18A2 ZDHHC9 HNRNPH3 SYAP1 RAB38 FITM2 DNAJC25-GNG10 BAIAP2 CEP95 RABIF SORD ADRB1 STX12 CPE SMS TAF1D REXO5 NAMPT GLRX P3H2 TAFA4 PIP5KL1 GNE HMGN3 PEX13 PCCB MTHFR CDC42 SLC26A8 MARCHF5 CCNL2 CD38 SERPINB1 SCARB2 PRDX3 TMEM40 LSAMP CMYA5 DDX55 CNIH1 SMIM3 BBOX1 RHOBTB3 RNF14 CSNK1A1 PODXL2 DEFB1 LDLR CWC25 ST8SIA6 RAB4A OTULINL SEC61A1 SPTBN2 LRIG1 FAM149A ALDH4A1 STPG1 HDIP1 OSTM1 TCF19 ALDH1A3 MOGAT2 DIRAS3 PRXL2A FKBP5 RHOXF1 SFSWAP GNMT TMEM121B ADCY1 CYB5D2 CCDC169 IL18 SOHLH2 CFAP44 MTCH2 PPP1R3D CHST8 PCMT1 SOCS2 RNF225 PSMG4 ZBTB16 HMGXB3 PTPRN2 KIAA0513 STS HDLBP RPUSD4 ZNF512 CANT1 GSKIP PSD4 ACSL3 DDX39B DHCR24 CCK ACACA STEAP4 GNAI1 SEL1L ANPEP MERTK MAF CALM1 CCL4 LIFR CBLL1 SLC9B2 ILRUN HSPA5 FNDC4 NAT10 CPZ ADAM9 GABRQ DGKD CNDP2 KLK3 VGLL3 ZMPSTE24 R3HDM2 NFRKB MAGT1 TRMT5 AMY2B TTC21A SMAP1 SUFU MSI1 AGBL3 CUX2 AMELY PDCL3 ARL5A ACOX3 ZBED5 ALDH6A1 HOMER2 ABCC4 FGD4 NEO1 TECPR1 ITGB1BP1 GHR CH25H EGF GNAI3 BEST3 GNPNAT1 RBMX DYNLL2 DNAJC3 RASAL1 DTWD2 SUPV3L1 C8orf82 CHST9 TBPL1 CACNG1 GPR107 RAB27A IL20RB DDB2 MAPT TUBA3D PRKAR2A KCNN2 FAM217B ACE SNX4 TSPAN6 CPT1C CTNNBIP1 TEX9 OGDH CD70 IMPDH1 HINT3 MCUB ORM1 TTC7B ZNF761 ACTR10 B4GALT1 SLC37A4 VAPA GNRH1 SLC1A5 RAB2A TMEM39B VRK3 PLCH1 SLC35F2 TBC1D7 ERGIC1 SLC25A26 RAB27B SETD7 RHOU CAPZB SPC24 CARD16 NDRG3 CERS4 TMCC3 INTS6L OAT SEC11C AFF3 SMARCC1 OSBPL3 SDR9C7 BLTP2 ACOX1 PFN2 SASH1 SPON2 RNF215 NPIPB15 KLF15 PTPRJ SNRPA1 SFXN5 PDXDC1 PBX4 KLK4 GLB1L2 LUC7L3 ASTN2 FUT6 SNTA1 LEAP2 THOP1 COL26A1 SLC39A10 ERGIC2 RRAGC WDR59 SLC15A2 NFKBIZ HECW2 SCG5 HNRNPA1L2 ARHGAP35 SHROOM3 VKORC1L1 SIRT5 ATP2C1 RSRC2 ARRB1 TMEM26 GLB1L3 AGGF1 TIGD1 FREM1 ACAD8 ELOVL2 SPAG5 ZNF532 SAR1B CCNG2 SH3GL2 NAGLU ZNF614 ENDOU TAF13 TMEM86A PPP1R2 KMT5A ADAM10 GNB1 ADM2 TXNDC16 DEPDC7 TFF1 ACTR2 PNN ABHD2 ARPIN-AP3S2 IGF1R TUBG2 COPB1 TRPC6 BMPR1B PDE11A DESI1 IFIT1 PPP1R13B PMEPA1 SMIM5 C4orf51 CDHR1 FAM110B XPNPEP1 CSPG5 ARHGEF5 DNER FAM237B PCDH1 AP1B1 MYB SLC30A9 DHTKD1 CHP1 MCM3 PAFAH1B2 TMEM158 ZNF697 ASRGL1 SHROOM2 CDYL2 PKMYT1 SLC1A4 DEGS1 LRRC24 GLIPR2 RIMBP3 LRRC66 ALAS2 SCOC UGT2B7 LIG1 TSPAN9 SNAP91 ALOX15B GALNT17 ENDOD1 POTEJ PRPF38A LAYN DTD2 LRRC39 GNG10 ACLY FAM13C ORM2 TMEM87B RECQL4 SLC16A1 GHRHR COBL TRIM36 SHLD2 SLC33A1 COX18 EPHX2 CDC14B NECTIN2 IDE ARPIN NME7 RPS6KA2 PACSIN2 NDUFAF7 KCNMB2 RASSF3 VGLL4 PSEN1 TMEM135 S100A16 CYP4Z1 SPATC1L AP3S2 SUPT7L SMYD5 CDCA7 EAF2 SLC9A2 ASNS PTPN9 GABRG3 ACER1 SPATA6L XPC FBXO5 CYP2U1 BHLHA15 POTEF SNX25 CLDN16 KIF5C RAP1A PLEKHB2 ZCWPW1 LIAS ANKMY2 MYBPC1 PROSER2 EFCAB12 ADAMTS19 CYP4F12 ABCC1 SLC35E1 IQGAP2 DMKN ADARB1 AZIN1 VLDLR SEC14L2 PPM1K NMRK1 RLN1 NIPAL3 CMTM4 SPAG6 FASN ZNF813 FAM174B QRFP SLC25A33 EIF2S1 LARP4B TBC1D16 BZW2 SLC25A42 RAB11A BDKRB1 ZNF34 PINK1 TRIM45 PTTG1 COL23A1 SLC43A1 PTRH2 CENPU PARM1 USP38 PAQR4 IL31RA SMIM41 LRIG3 FZD5 TUT7 NRG1 SIAH1 ANKH JMJD6 CCDC149 LRP11 CRK KCNH6 MROH8 SLC25A16 YJU2B FAM43A SERTM2 LUC7L GPT2 GRIK2 TRPV5 SCP2 SPATA1 TMEM254 EXOC6 KCTD1 PSEN2 DRD1 ABCA3 MTMR2 LTA4H ZFHX3 CMPK1 DPYSL4 PRSS50 GMPR GALNT1 MPC2 THUMPD2 LDLRAD3 CLK1 SLC2A10 KREMEN2 B3GAT2 SMCR8 ECT2 SLC25A28 STARD5 OSGIN1 HACD2 MLYCD TMEM268 PLA2G12A AP3B2 TM9SF3 SMU1 NUDT19 GDE1 ST6GALNAC5 PVR CCPG1 PHACTR4 ABCC6 BZW1 IL1RN INHBC IFT172 SLC18B1 PAIP1 VPS37C RCAN3 CACNG4 MON1B HIPK2 UAP1 LCP1 TTC39A KIAA1549 WNT8B HERPUD1 G3BP2 TMPRSS2 H2AC6 MBTPS2 PPP2R2C PACC1 SOAT1 PLPP6 ABAT GABRE LRRC14 PLN SSR3 STARD3NL SUCLG2 ABHD17C BECN1 SND1 TPD52L1 LRP3 HOXA1 MBOAT2 SACK1A NUDT17 CACNA2D1 CDC50A UBE2Q2 TM9SF2 GJB2 NNMT KISS1 MAPRE1 GCNT2 H2BC11 HNRNPDL NYNRIN SEMA4G GLMP KLHL36 LSS LYPLA1 RFLNA ARHGAP39 POLG2 GOLGA3 HLCS CA12 SLC41A1 GREB1 SLC25A30 TF NCAPD3 RNF185 HPSE2 IDI2 MAPK9 TMEM61 CHRNA2 SRSF7 NRM TMEM192 DHRSX C1orf162 FAM124A CMTM6 ZNF514 EIF2AK4 SPAG17 TSPAN16 PLAU MNS1 NCOA4 BCL2L1 ZDHHC20 ATP6V0A2 RBM17 CEACAM20 NOMO2 KIF3B RADX MLEC PDE8B DNAJB9 AACS KIAA0319L CYFIP1 SLC22A3 PC DCAF6 SLC45A4 KCNJ11 STOX1 CCDC85C ISY1-RAB43 SLC31A2 TPCN1 INPP1 CTSK TNNT2 SPOCK1 KCTD6 FNDC8 ZFAND3 PLPP1 ATP6V1G3 SLC22A1 PRRT1 KCND3 UBE2G1 FBF1 TSC22D3 SYT7 PPM1E PPM1H YWHAQ SOX7 STYK1 ALDOC SHISA9 VWA7 RAB6C GZMH CTBS OSGEP IDH1 MS4A18 TBC1D3L WSB2 SPDYA MTERF2 CORO2A C6orf141 ATP6V1D NDRG1 SLFN13 SEC63 PDZD8 SMIM14 ARF4 RTN4RL2 PTCD3 ATP1B1 AGER PGAP6 ARL1 TNFSF9 GFPT1 METTL17 GSR DPH3 GOLPH3 SLC39A9 CAMK2B UBE2V2 SLC45A3 IARS2 GPR176 AMZ1 IRAK1
